Paper: PMC11657737
Gene lists read by software from the paper's tables and supplementary files (Rummagene). Names were converted to human gene symbols, whatever the organism studied; row order is not kept.

Column: 13148_2024_Article_1794.nxml-Table_2-Position
Genes (11): AICDA, C3, CFAP251, DEFB104B, HLA-DQB1, RNF39, TANC1, TMEM9B, TSHZ3, UBAP2L, WWOX
